Paper: PMC6733923
Gene lists read by software from the paper's tables and supplementary files (Rummagene). Names were converted to human gene symbols, whatever the organism studied; row order is not kept.

Column: 41598_2019_Article_49145.nxml--Protein
Caption: conducted in-solution digestion using cell lysates extracted from HCT-116 cells treated with FAK inhibitors VS-606**3**  Proteins associated with FAK after FAK inhibition treatment0.1 nMZYXELAV1CAPN2MAP2K2PPP2ARFGEFSYNE1DSP
Genes (6): CAPN2, DSP, ELAVL1, MAP2K2, SYNE1, ZYX
